Paper: PMC9898911 (part 12 of 12)
Gene lists read by software from the paper's tables and supplementary files (Rummagene). Names were converted to human gene symbols, whatever the organism studied; row order is not kept.

Column: 12915_2023_1516_MOESM9_ESM.xlsx-FrozenCell-Gene_name
Genes (2429): AARS1, AARS2, AASDHPPT, ABCB10, ABCB6, ABCB7, ABCC1, ABCC11, ABCD3, ABCE1, ABCF1, ABCF2, ABHD11, ABHD14A, ABHD14B, ABHD16A, ABHD5, ABI1, ABR, ACAA1, ACACA, ACAD11, ACAD8, ACAD9, ACADL, ACADM, ACADS, ACADSB, ACADVL, ACAN, ACAT1, ACAT2, ACBD3, ACE, ACLY, ACO1, ACO2, ACOT6, ACOT7, ACOT9, ACOX1, ACP2, ACP3, ACSF2, ACSL1, ACSL3, ACSL4, ACSL5, ACSS1, ACSS2, ACTBL2, ACTG1, ACTN1, ACTN4, ACTR10, ACTR1B, ACTR2, ACTR3, ADA, ADAM10, ADAR, ADD1, ADD3, ADGRG1, ADH4, ADH5, ADI1, ADK, ADO, ADPGK, ADPRS, ADRM1, ADSS2, AEBP1, AFDN, AFG3L2, AFP, AGA, AGL, AGO1, AGO2, AGPAT4, AGPS, AGR2, AGRN, AHCY, AHNAK, AHSA1, AIFM1, AIMP1, AIMP2, AK1, AK2, AKAP13, AKR1B1, AKR7L, ALAD, ALB, ALCAM, ALDH16A1, ALDH18A1, ALDH1A1, ALDH1A3, ALDH1L1, ALDH1L2, ALDH3A2, ALDH3B1, ALDH4A1, ALDH6A1, ALDH7A1, ALDH9A1, ALDOA, ALDOC, ALOX15B, ALPL, AMDHD1, AMDHD2, AMPD2, AMPD3, ANGPTL2, ANK1, ANK2, ANKFY1, ANKRD22, ANP32A, ANPEP, ANXA1, ANXA11, ANXA2, ANXA3, ANXA4, ANXA5, ANXA6, ANXA7, ANXA8L1, ANXA9, AOC3, AP1B1, AP1M1, AP1M2, AP1S1, AP2A1, AP2A2, AP2B1, AP2M1, AP3B1, AP3M1, APBB1, APEH, APEX1, API5, APLP2, APMAP, APOA1, APOBR, APOE, APOO, APP, APPL1, APRT, AQR, ARAF, ARCN1, ARF4, ARF6, ARFGAP1, ARFGAP2, ARFGAP3, ARFGEF1, ARFIP1, ARFIP2, ARG2, ARHGAP1, ARHGAP18, ARHGDIA, ARHGEF12, ARHGEF2, ARID1A, ARL1, ARL6IP5, ARL6IP6, ARL8B, ARMCX3, ARMH3, ARPC1A, ARPC1B, ARPC2, ARPC3, ARPC4, ARRB1, ARSA, ARVCF, ASAH1, ASCC3, ASNS, ASPH, ASPRV1, ASPSCR1, ATAD3A, ATG4B, ATG5, ATIC, ATL3, ATP13A1, ATP1A1, ATP1B1, ATP2A2, ATP2B1, ATP2B4, ATP2C1, ATP5F1A, ATP5F1B, ATP5F1C, ATP5F1D, ATP5IF1, ATP5MG, ATP5PB, ATP6AP1, ATP6AP2, ATP6V0A1, ATP6V0D1, ATP6V1A, ATP6V1B2, ATP6V1C1, ATP6V1D, ATP6V1E1, ATP6V1H, ATXN10, AUH, AUP1, B3GAT3, B3GNT3, B4GALT5, B4GALT7, B4GAT1, BAG3, BAG6, BAIAP2, BAK1, BAX, BCAM, BCAR1, BCAT1, BCAT2, BCKDHB, BCKDK, BCS1L, BDH1, BGN, BICD2, BID, BIRC6, BLMH, BLVRA, BLVRB, BMP1, BMP2K, BOLA2B, BPGM, BPI, BPNT1, BRK1, BST1, BTD, BUB3, BZW1, BZW2, C1QBP, C1S, C2, C3, C5orf34, CA1, CA9, CAB39, CAD, CALD1, CALR, CAMK2D, CAMLG, CAND1, CANT1, CANX, CAP1, CAPG, CAPN1, CAPN2, CAPN5, CAPN6, CAPNS1, CAPRIN1, CAPS, CAPZA1, CAPZA2, CAPZB, CARD19, CARMIL1, CARS1, CASK, CASP14, CASP6, CAST, CASTOR1, CAT, CAV1, CAVIN1, CAVIN3, CBFB, CBR3, CBR4, CBS, CC2D1A, CC2D1B, CCAR1, CCAR2, CCDC124, CCDC22, CCDC47, CCDC90B, CCP110, CCT2, CCT3, CCT4, CCT5, CCT6A, CCT8, CD109, CD151, CD302, CD44, CD79A, CD82, CD9, CDC23, CDC37, CDC42, CDC42EP1, CDC50A, CDC73, CDCP1, CDH1, CDH13, CDH3, CDIPT, CDK1, CDK4, CDK6, CDKN2AIP, CEACAM1, CELF1, CEP192, CEP250, CERT1, CES5A, CFB, CFL1, CGN, CHCHD3, CHDH, CHID1, CHKB, CHL1, CHORDC1, CHP1, CIAO2B, CILP2, CKAP4, CKAP5, CKB, CKMT1A, CLDN3, CLEC11A, CLIC1, CLIC4, CLINT1, CLPB, CLPX, CLSTN1, CLTA, CLTC, CLU, CLUH, CNBP, CNDP2, CNN1, CNN3, CNOT1, CNOT12, CNOT3, CNOT9, CNP, CNPY2, CNPY4, COASY, COBLL1, COG1, COG7, COL12A1, COL14A1, COL15A1, COL1A1, COL1A2, COL4A1, COL5A2, COL6A1, COL6A3, COL7A1, COLGALT1, COMMD2, COMMD4, COMMD5, COMMD9, COMT, COMTD1, COPA, COPB1, COPB2, COPE, COPG1, COPG2, COPS2, COPS3, COPS4, COPS5, COPS7A, COPS8, COQ5, COQ6, CORO1B, CORO1C, CORO7, COX4I1, COX5A, COX5B, COXFA4L2, CP, CPA4, CPD, CPNE2, CPNE3, CPOX, CPSF1, CPSF2, CPSF3, CPT1A, CPT2, CRABP2, CRIP2, CRK, CRKL, CRNKL1, CROT, CRTAP, CRYAB, CRYBG1, CRYL1, CS, CSDE1, CSE1L, CSNK1A1, CSNK1G1, CSNK2A1, CSNK2A2, CSNK2B, CSPG4, CSTB, CSTF1, CSTF2, CTBP1, CTBP2, CTH, CTNNA1, CTNNA2, CTNNB1, CTNNBL1, CTNND1, CTPS1, CTPS2, CTSA, CTSB, CTSC, CTSD, CTSH, CTSL, CTSZ, CTTN, CUL1, CUL2, CUL3, CUTA, CYB5R1, CYB5R3, CYBC1, CYBRD1, CYC1, CYP1B1, CYP27A1, CYP2R1, CYP4F22, CYP51A1, CYRIB, DAD1, DAG1, DARS1, DAZAP1, DBN1, DBNL, DBT, DCAF1, DCAF8, DCAKD, DCN, DCPS, DCTN1, DCTN2, DCTN3, DCTN4, DCTPP1, DCXR, DDAH1, DDAH2, DDB1, DDO, DDOST, DDT, DDX1, DDX17, DDX21, DDX23, DDX27, DDX39A, DDX39B, DDX3X, DDX46, DDX47, DDX5, DDX50, DDX6, DDX60, DECR1, DECR2, DEGS2, DERL1, DGAT1, DHCR7, DHODH, DHRS1, DHRS13, DHRS2, DHRS7, DHX15, DHX30, DHX36, DHX58, DHX9, DIAPH1, DIP2B, DIS3, DKC1, DLAT, DLD, DLG1, DLST, DNAJA1, DNAJB1, DNAJB11, DNAJB2, DNAJC10, DNAJC11, DNAJC13, DNAJC6, DNAJC7, DNASE1L1, DNM1L, DNM2, DNMT1, DNPEP, DOCK1, DOCK5, DOCK7, DOCK9, DOHH, DPM1, DPP3, DPP4, DPP7, DPY19L3, DPYD, DPYSL2, DRG2, DSC1, DSG2, DSP, DSTN, DUT, DYNC1H1, DYNC1I2, DYNLT3, DYRK1B, DYRK3, ECH1, ECHDC1, ECHDC2, ECHS1, ECI1, ECM1, ECPAS, EDC4, EDIL3, EEA1, EEF1B2, EEF1D, EEF1E1, EEF1G, EEF2, EEF2K, EEFSEC, EFCAB8, EFEMP2, EFHD2, EFL1, EFTUD2, EGFR, EHD1, EHD2, EHD4, EHHADH, EHMT2, EIF2AK2, EIF2B2, EIF2B4, EIF2B5, EIF2S1, EIF2S2, EIF2S3, EIF3A, EIF3B, EIF3D, EIF3E, EIF3F, EIF3G, EIF3I, EIF3K, EIF3L, EIF3M, EIF4A1, EIF4A2, EIF4A3, EIF4B, EIF4EBP3, EIF4G1, EIF4G2, EIF4G3, EIF4H, EIF5A, EIF6, ELAC2, ELAVL1, ELL, ELMO1, ELMO2, ELMO3, ELOB, EMC1, EMC2, EMC6, EMD, EMILIN1, EML2, EML3, EML4, ENAH, ENDOD1, ENO1, ENO2, ENPP1, ENTPD3, EOGT, EPB41L2, EPCAM, EPHA1, EPHA2, EPHB3, EPHX1, EPHX2, EPHX3, EPM2AIP1, EPPK1, EPRS1, EPS8, EPS8L1, EPS8L2, EPX, ERAP1, ERC1, ERGIC1, ERGIC3, ERH, ERLEC1, ERLIN2, ERMP1, ERO1A, ERP29, ERP44, ESD, ESRP1, ESYT1, ESYT2, ETF1, ETFA, ETFB, ETFDH, ETHE1, EVPL, EWSR1, EXD3, EXOC1, EXOC2, EXOC3, EXOC4, EXOC5, EXOC6B, EXOC7, EXOSC10, EXOSC2, EXOSC3, EXOSC6, EZR, F11, F13A1, FA2H, FAAH, FABP3, FABP4, FADS2, FAF2, FAH, FAM110A, FAM114A1, FAM120A, FAM162A, FAM234A, FAM91A1, FARSA, FARSB, FASN, FASTKD4, FAT1, FAT2, FBLIM1, FBLL1, FBLN1, FBLN5, FBN1, FBP1, FBXL8, FBXO2, FBXO3, FBXO7, FCSK, FDFT1, FDPS, FDX1, FDXR, FECH, FERMT2, FETUB, FGB, FGL2, FH, FHL1, FHOD1, FIS1, FKBP10, FKBP11, FKBP15, FKBP1A, FKBP4, FLII, FLNA, FLNB, FLOT1, FMOD, FMR1, FN1, FN3KRP, FOCAD, FOLH1, FOLR1, FRMD8, FRRS1, FSCN1, FTH1, FUBP1, FUBP3, FUCA1, FXR1, FZD7, G3BP1, G6PD, GAA, GABPA, GAK, GAL3ST2, GALE, GALK1, GALK2, GALNS, GALNT2, GALNT6, GALT, GAN, GANAB, GAPVD1, GARIN1B, GARS1, GAS6, GATAD2B, GATD3, GBA1, GBA2, GBE1, GBF1, GBP6, GC, GCAT, GCC1, GCLC, GCN1, GDI1, GDI2, GDPD3, GEMIN5, GET3, GFM1, GFPT1, GFUS, GGACT, GGCX, GGH, GGT6, GHDC, GHITM, GIPC1, GIT1, GK, GLB1, GLB1L, GLG1, GLO1, GLRX3, GLUD1, GLUL, GMDS, GMFB, GMPPA, GMPPB, GMPS, GNA11, GNA13, GNA14, GNAI2, GNAI3, GNAQ, GNAS, GNB1, GNE, GNG12, GNL1, GNS, GOLGA2, GOLGA3, GOLGA5, GOLGB1, GOLM2, GOLPH3L, GON7, GORASP1, GORASP2, GOSR1, GOT1, GOT2, GPAA1, GPC6, GPD1L, GPD2, GPHN, GPI, GPRC5C, GPRC5D, GPS1, GPX1, GPX2, GRB2, GRB7, GRHPR, GRIPAP1, GRN, GRWD1, GSDMA, GSDMD, GSDME, GSK3A, GSK3B, GSN, GSR, GSS, GSTK1, GSTO1, GSTP1, GTF2I, GTPBP4, GUK1, GUSB, GYS1, H2AC18, H6PD, HACD3, HACE1, HACL2, HADH, HADHA, HADHB, HAPLN1, HAPLN3, HARS1, HAT1, HDAC6, HDDC3, HDGF, HDHD3, HDLBP, HEATR3, HECTD3, HELZ2, HEXA, HEXB, HGS, HGSNAT, HIBCH, HID1, HIP1, HIP1R, HK1, HK2, HLA-DQB2, HM13, HMCN1, HMCN2, HMG20A, HMGB1, HMGCL, HMGCS1, HMOX1, HMOX2, HNRNPA2B1, HNRNPA3, HNRNPAB, HNRNPC, HNRNPD, HNRNPDL, HNRNPF, HNRNPH1, HNRNPH2, HNRNPH3, HNRNPK, HNRNPL, HNRNPM, HNRNPR, HNRNPU, HNRNPUL1, HNRNPUL2, HOOK3, HP1BP3, HPCAL1, HPRT1, HS1BP3, HSD11B1, HSD17B10, HSD17B12, HSD17B4, HSDL1, HSDL2, HSP90AA1, HSP90AB1, HSP90B1, HSPA1L, HSPA4, HSPA4L, HSPA5, HSPA8, HSPA9, HSPB1, HSPB6, HSPB8, HSPBP1, HSPD1, HSPE1, HSPG2, HSPH1, HTATIP2, HTRA1, HUWE1, HYI, HYOU1, IARS1, IARS2, ICAM1, IDE, IDH1, IDH2, IDH3A, IDH3B, IDH3G, IDUA, IFI44L, IGBP1, IGF2R, IGFALS, IGFBP2, IGFBP4, IGFBP5, IGFBP7, IGSF3, IGSF8, ILF2, ILF3, ILK, ILKAP, IMMT, IMPA1, IMPDH2, INPP4A, INPP5K, INTS10, INTS2, IPO4, IPO5, IPO7, IQGAP1, IQGAP2, IRAK4, IREB2, IRF3, ISG15, IST1, ITGA1, ITGA2, ITGA3, ITGA5, ITGA6, ITGAM, ITGAV, ITGB1, ITGB4, ITM2B, ITPR1, ITPR3, IVD, IVL, IVNS1ABP, JAK2, JMJD7, JUP, KARS1, KCNAB2, KCTD12, KDM1A, KDSR, KHDRBS1, KHSRP, KIAA1217, KIAA2013, KIF13B, KIF5B, KIFC1, KLK10, KLK5, KNG1, KPNA3, KPNA4, KPNB1, KRAS, KRT10, KRT14, KRT18, KRT75, KRT80, KRT86, KTN1, L1CAM, L2HGDH, LACTB2, LAD1, LAMA1, LAMA3, LAMA4, LAMB1, LAMB2, LAMB3, LAMC1, LAMC2, LAMP1, LAMP2, LAMTOR5, LANCL1, LAP3, LARP1, LARS1, LAS1L, LASP1, LBP, LCP1, LDHA, LDHB, LDHD, LDLR, LEMD2, LETM1, LGALS1, LGALS3, LGALS8, LGALS9, LGALSL, LGMN, LHPP, LIG3, LIMA1, LIMD1, LIN7C, LIPE, LIPG, LLGL1, LLGL2, LMAN1, LMAN2, LMCD1, LMNA, LMNB1, LMNB2, LMO7, LNPEP, LONP1, LONP2, LOXL2, LOXL3, LPCAT2, LPL, LPP, LRBA, LRG1, LRP1, LRP2, LRPAP1, LRPPRC, LRRC40, LRRC41, LRRC47, LRRC59, LRRC8A, LRRFIP1, LSG1, LSM1, LSM3, LSM8, LSR, LSS, LTA4H, LTF, LUC7L3, LYN, LYPD3, M6PR, MACF1, MACROD1, MACROH2A1, MAGT1, MAMDC2, MAN2A1, MAN2B1, MAN2C1, MANBA, MAOA, MAOB, MAP1B, MAP1S, MAP2K3, MAP3K20, MAP4, MAP4K4, MAPK1, MAPK14, MAPKAPK3, MAPKAPK5, MARCKS, MAT2A, MAT2B, MATN4, MATR3, MAVS, MBLAC2, MBOAT7, MCAT, MCCC1, MCCC2, MCM2, MCM3, MCM4, MCM6, MCM7, MCU, MDH1, MDH2, ME1, ME2, MECR, MELTF, MEMO1, MET, METAP2, METTL26, MFGE8, MFN2, MFSD6, MGAM, MGAM2, MGAT1, MGP, MGST1, MGST3, MIA2, MICAL1, MICAL2, MICALL2, MIEN1, MLEC, MLST8, MME, MMP13, MMP14, MMP2, MMP8, MMP9, MMRN2, MMS19, MNDA, MOGS, MON2, MOV10, MPI, MPO, MPRIP, MPST, MRC2, MRI1, MROH1, MRPL23, MRPL39, MRPL4, MRPL53, MRPS26, MRPS27, MRPS34, MRPS9, MSH2, MSMO1, MSN, MSRA, MT-CO2, MTA2, MTAP, MTARC2, MTCH1, MTCH2, MTDH, MTHFD1, MTHFD1L, MTM1, MTMR6, MTMR9, MTOR, MTX1, MUC5B, MVD, MVP, MYBBP1A, MYD88, MYEF2, MYG1, MYH10, MYH11, MYH14, MYH7, MYH9, MYL6, MYL9, MYLK, MYO18A, MYO19, MYO1B, MYO1C, MYO1D, MYO5A, MYO5B, MYO6, MYOF, NAA10, NAA15, NAA25, NAALADL2, NAE1, NAGA, NAGK, NAGLU, NAGPA, NAMPT, NANS, NAP1L1, NAPA, NAPRT, NARS1, NASP, NAT10, NBAS, NBEAL2, NCAPD2, NCAPG, NCAPH, NCBP1, NCCRP1, NCK1, NCKAP1, NCKIPSD, NCLN, NCOA5, NCSTN, NDOR1, NDRG1, NDRG2, NDUFA10, NDUFA12, NDUFA13, NDUFA2, NDUFA9, NDUFB10, NDUFB4, NDUFB7, NDUFB8, NDUFB9, NDUFC2, NDUFS1, NDUFS2, NDUFS3, NDUFS8, NDUFV1, NDUFV2, NECTIN1, NECTIN2, NECTIN4, NEDD4, NEK9, NELFB, NES, NFIB, NFKB1, NFKB2, NFS1, NHERF1, NHERF2, NIBAN1, NIBAN2, NID1, NID2, NIPSNAP1, NIPSNAP2, NIT1, NIT2, NLRX1, NMD3, NME1, NME2, NMRAL1, NMT1, NNT, NOB1, NOL6, NONO, NOP2, NOP56, NOP58, NPC1, NPC2, NPEPL1, NPEPPS, NPM1, NPNT, NQO1, NRM, NRP1, NSDHL, NSF, NSFL1C, NSUN2, NT5C2, NT5DC2, NUB1, NUCB1, NUCB2, NUCLEOLIN, NUDC, NUDCD1, NUDT21, NUDT3, NUMA1, NUP107, NUP155, NUP160, NUP188, NUP205, NUP35, NUP43, NUP54, NUP93, NUP98, NXN, OAS1, OAS2, OAS3, OASL, OAT, OCIAD1, OGA, OGDH, OGFR, OGT, OPA1, OPTN, OS9, OSBPL3, OSBPL5, OSBPL8, OSGEP, OSTF1, OSTM1, OTUB1, OVCA2, OXCT1, OXSR1, P2RX7, P3H1, P3H3, P4HA1, P4HA2, P4HB, PA2G4, PAAF1, PABPC1, PABPN1, PACSIN2, PACSIN3, PADI1, PADI2, PAFAH1B1, PAFAH1B2, PAFAH1B3, PAICS, PAK2, PAK4, PALLD, PALM2AKAP2, PALS2, PAPSS1, PARK7, PARP1, PARP12, PARP14, PARP3, PARP6, PARVA, PAXX, PBDC1, PBRM1, PBXIP1, PC, PCBD1, PCCA, PCCB, PCDH12, PCK2, PCMT1, PCNA, PCYOX1, PCYOX1L, PCYT1A, PDCD10, PDCD4, PDCD6, PDCD6IP, PDE12, PDF, PDGFRB, PDHA1, PDHB, PDIA3, PDIA4, PDIA5, PDIA6, PDK3, PDLIM1, PDLIM4, PDLIM5, PDP1, PDS5A, PDXDC1, PDXK, PEA15, PEBP1, PECAM1, PELP1, PEPD, PERP, PES1, PEX11B, PEX5, PFAS, PFKL, PFKM, PFKP, PGAM5, PGD, PGGHG, PGK1, PGLS, PGM1, PGM2, PGM3, PGM5, PGRMC1, PGRMC2, PHB1, PHB2, PHF5A, PHLPP2, PHPT1, PI4K2A, PI4KA, PIGK, PIGR, PIGS, PIN1, PIP, PIP4K2C, PIR, PITHD1, PITPNA, PITPNB, PITRM1, PKN1, PKN2, PKP2, PKP3, PLA2G3, PLA2G4A, PLA2G4E, PLA2G7, PLAA, PLAT, PLBD1, PLBD2, PLCB3, PLCD1, PLD2, PLD3, PLEC, PLEKHA6, PLEKHS1, PLG, PLIN2, PLIN3, PLOD1, PLOD2, PLOD3, PLPBP, PLRG1, PLS3, PLSCR1, PLSCR3, PLXNB2, PM20D1, PML, PMM2, PMPCA, PMPCB, PMVK, PNKP, PNMT, PNN, PNP, PNPO, PODN, POFUT2, POGLUT1, POGLUT3, POLD1, POLDIP2, POLDIP3, POLR1A, POLR1B, POLR2A, POLR2B, POLR2H, POR, PORCN, POSTN, PPA1, PPAT, PPCS, PPFIA1, PPFIBP1, PPFIBP2, PPIA, PPL, PPM1A, PPM1F, PPOX, PPP1CB, PPP1CC, PPP1R12A, PPP1R13L, PPP2R1A, PPP2R2A, PPP2R5D, PPP2R5E, PPP3CB, PPP4C, PPP4R1, PPP5C, PPP6R2, PPP6R3, PPT1, PRCP, PRDX1, PRDX2, PRDX3, PRDX4, PRDX5, PRDX6, PREB, PREP, PRICKLE2, PRKAA1, PRKAR1A, PRKAR2A, PRKCD, PRKCI, PRKCSH, PRMT1, PRMT5, PRMT7, PRNP, PROCR, PROM2, PRPF19, PRPF31, PRPF6, PRPF8, PRPS1, PRPSAP1, PRRC1, PRSS22, PRXL2A, PSAP, PSAT1, PSIP1, PSMA1, PSMA2, PSMA3, PSMA5, PSMA6, PSMA7, PSMB1, PSMB10, PSMB2, PSMB3, PSMB4, PSMB5, PSMB6, PSMB9, PSMC1, PSMC2, PSMC3, PSMC4, PSMC5, PSMD1, PSMD11, PSMD12, PSMD13, PSMD14, PSMD2, PSMD3, PSMD5, PSMD7, PSMD8, PSMD9, PSME1, PSME2, PSME3, PSME4, PSPC1, PSPH, PTBP1, PTGES2, PTGFRN, PTGIS, PTGR1, PTGR2, PTGR3, PTK7, PTMA, PTPA, PTPN1, PTPN11, PTPN12, PTPN23, PTPN6, PTPRF, PTPRK, PTPRZ1, PUF60, PUM3, PVR, PXDN, PYCR1, PYCR3, PYGB, PYGL, PYROXD2, QARS1, QKI, QPCTL, QSOX1, QSOX2, RAB10, RAB11FIP1, RAB14, RAB18, RAB21, RAB27A, RAB2A, RAB34, RAB35, RAB3GAP1, RAB3GAP2, RAB3IL1, RAB43, RAB4A, RAB4B, RAB5A, RAB5B, RAB5C, RAB6A, RAB7A, RAB8A, RAB8B, RABAC1, RABEP2, RABEPK, RABGGTA, RABIF, RABL6, RAC1, RACK1, RAD21, RAD23B, RAD50, RALB, RALY, RAN, RANBP1, RANBP2, RAP1B, RAP1GDS1, RARS1, RASA1, RAVER1, RBBP4, RBM10, RBM12, RBM14, RBM15, RBM25, RBM3, RBM39, RBM47, RBM8A, RBMX, RBP4, RCC1, RCC2, RCN1, RCN3, RDH12, REL, RELA, RELCH, RELL1, RETSAT, RFC4, RFTN1, RHOA, RHPN2, RIDA, RIGI, RILPL1, RIN1, RING1, RIOX1, RIOX2, RIPK3, RNASEL, RNF170, RNF213, RNH1, RNPEP, RO60, ROCK2, RPAP1, RPE, RPL10A, RPL12, RPL13, RPL13A, RPL14, RPL15, RPL18, RPL18A, RPL19, RPL21, RPL22, RPL23, RPL23A, RPL24, RPL27, RPL27A, RPL3, RPL30, RPL35, RPL5, RPL6, RPL7, RPL7A, RPL8, RPL9, RPLP0, RPLP2, RPN1, RPN2, RPRD1B, RPS10, RPS11, RPS12, RPS13, RPS14, RPS15A, RPS18, RPS2, RPS20, RPS21, RPS24, RPS26, RPS28, RPS3, RPS3A, RPS4X, RPS5, RPS6, RPS7, RPS8, RPSA, RRAS, RRAS2, RRBP1, RRM1, RRP12, RRP9, RRS1, RSAD2, RSL1D1, RTCA, RTCB, RTKN, RTN4, RTRAF, RUFY1, RUSF1, RUVBL1, RUVBL2, RWDD4, S100A1, S100A11, S100A12, S100A13, S100A14, S100A16, S100A2, S100A8, S100A9, SACK1H, SACM1L, SAFB2, SAMD9L, SAMHD1, SAMM50, SAR1A, SARDH, SARS1, SART3, SBF1, SBNO2, SCAMP2, SCAMP3, SCARB2, SCCPDH, SCEL, SCLY, SCPEP1, SCRIB, SCRN2, SDHA, SDHB, SEC11A, SEC11C, SEC13, SEC14L4, SEC16A, SEC22B, SEC23A, SEC23B, SEC23IP, SEC24A, SEC24B, SEC24C, SEC31A, SEC61A1, SEC61B, SEC62, SEL1L, SELENBP1, SELENOT, SEMA3C, SEPHS1, SEPTIN10, SEPTIN11, SEPTIN2, SEPTIN7, SEPTIN8, SEPTIN9, SERBP1, SERPINA12, SERPINB1, SERPINB5, SERPINB8, SERPINB9, SERPINC1, SERPIND1, SERPINH1, SET, SETD3, SF1, SF3A1, SF3A3, SF3B1, SF3B2, SF3B3, SFN, SFPQ, SFXN1, SFXN3, SGSH, SGTA, SH3BGRL3, SH3BP1, SH3GLB1, SH3GLB2, SHMT1, SHMT2, SHPK, SHTN1, SIAE, SIGMAR1, SIL1, SIRT5, SKIC2, SKP1, SLC12A2, SLC12A9, SLC1A5, SLC25A1, SLC25A10, SLC25A11, SLC25A12, SLC25A13, SLC25A20, SLC25A24, SLC25A3, SLC25A4, SLC25A5, SLC27A1, SLC27A3, SLC27A4, SLC29A1, SLC2A1, SLC2A4, SLC30A7, SLC3A2, SLC44A1, SLC45A2, SLC4A1, SLC4A1AP, SLC5A6, SLC75A1, SLK, SLPI, SLTM, SMARCA2, SMARCA4, SMARCA5, SMARCC2, SMARCD2, SMARCE1, SMC1A, SMC2, SMC3, SMPD1, SMPD2, SMU1, SMUG1, SNAP23, SNAPIN, SND1, SNRNP200, SNRNP40, SNRNP70, SNRPA1, SNRPD1, SNRPD2, SNRPD3, SNRPG, SNTB1, SNTB2, SNU13, SNX1, SNX18, SNX2, SNX27, SNX3, SNX4, SNX6, SNX7, SOAT1, SOD1, SOD2, SOD3, SORBS1, SORBS2, SORBS3, SORT1, SPAG9, SPARC, SPCS2, SPINK5, SPINT1, SPNS1, SPO11, SPON1, SPR, SPRYD4, SPTA1, SPTAN1, SPTB, SPTBN1, SPTBN2, SPTLC1, SPTLC2, SQOR, SQSTM1, SRBD1, SRC, SREK1, SRGAP2, SRI, SRP68, SRPRA, SRPRB, SRPX, SRRM2, SRRT, SRSF1, SRSF10, SRSF2, SRSF3, SRSF7, SRSF9, SSB, SSH3, SSR4, SSRP1, SSU72, ST13, ST14, ST3GAL1, ST6GAL1, STAG1, STARD10, STAT1, STAT2, STAT3, STAT6, STAU1, STC1, STEAP2, STIP1, STOM, STOML2, STRAP, STRN, STRN3, STT3A, STT3B, STUB1, STX10, STX7, STXBP2, STXBP3, SUB1, SUCLA2, SUCLG2, SUGT1, SULT1A1, SULT2B1, SUMO1, SUN1, SUN2, SUOX, SUPT16H, SUPT5H, SUPT6H, SURF4, SUSD2, SWAP70, SYNCRIP, SYNE2, SYNJ2BP, SYNM, SYNPO, SYNPO2, SYTL1, SYVN1, TAB1, TAGLN, TAGLN2, TAP1, TAPBP, TARDBP, TARS1, TARS2, TAX1BP3, TBC1D4, TBC1D9B, TBCA, TBCC, TBCD, TBCE, TBL2, TCAF2, TCEA1, TCERG1, TCF25, TCIRG1, TCP1, TECR, TEP1, TES, TEX10, TF, TFCP2, TFPI2, TFPT, TFRC, TGFB1I1, TGFBI, TGFBR3, TGM2, THADA, THBS1, THOC6, THOP1, THRAP3, THUMPD1, THY1, TICRR, TIMM10B, TIMM21, TIMM29, TIMM44, TIMM8A, TIMM8B, TIMMDC1, TIMP1, TIMP3, TINAGL1, TJP1, TJP2, TJP3, TKFC, TKT, TLN1, TLN2, TM9SF1, TM9SF2, TM9SF3, TM9SF4, TMED2, TMED4, TMED5, TMED7, TMED9, TMEM106B, TMEM132B, TMEM160, TMEM256, TMEM33, TMEM43, TMEM87A, TMEM91, TMLHE, TMOD2, TMPO, TMT1A, TMX1, TNC, TNFAIP2, TNPO1, TNPO3, TNRC6B, TNS1, TNXB, TOM1, TOMM22, TOMM70, TOP1, TOP2B, TOR1AIP1, TPBG, TPD52L2, TPI1, TPM1, TPM3, TPM4, TPMT, TPP1, TPP2, TPR, TPT1, TRA2A, TRA2B, TRADD, TRAP1, TRAPPC11, TRAPPC3, TRAPPC4, TRIM29, TRIOBP, TRIP10, TRIP12, TRIP4, TRMT1, TRRAP, TSLIG3B, TSN, TST, TSTD1, TTC38, TTLL12, TUBA4A, TUBB, TUBB4A, TUBB4B, TUBB6, TUBGCP3, TUFM, TWF1, TWF2, TXNDC5, TXNL1, TXNRD1, TXNRD2, TYMS, U2AF1, U2AF2, U2SURP, UBA1, UBA2, UBA3, UBA6, UBA7, UBE2K, UBE2L6, UBE2M, UBE2O, UBE2S, UBE2V1, UBE2Z, UBE3C, UBE4A, UBE4B, UBL4A, UBQLN1, UBR4, UBR5, UBTF, UBXN1, UBXN4, UCHL5, UFD1, UFL1, UGDH, UGGT1, UGGT2, UGP2, UHRF1, UMPS, UNC119B, UNC45A, UPF1, UPF2, UPP1, UQCR10, UQCRB, UQCRC1, UQCRC2, UQCRFS1, UQCRH, UQCRQ, UROD, USO1, USP10, USP14, USP24, USP39, USP4, USP47, USP5, USP9X, UTRN, VAMP3, VAMP8, VARS1, VASN, VASP, VAT1, VCAN, VCL, VCP, VDAC1, VDAC2, VIM, VPS11, VPS13C, VPS18, VPS26A, VPS26B, VPS26C, VPS28, VPS29, VPS33A, VPS35, VPS45, VPS4B, VPS51, VWA1, VWA2, VWA8, VWF, WARS1, WASF2, WASHC4, WASHC5, WASL, WDFY1, WDR1, WDR11, WDR13, WDR18, WDR26, WDR43, WDR45, WDR6, WFS1, WLS, WNT5A, XAB2, XPNPEP1, XPO1, XPO4, XPO7, XRCC5, XRCC6, XRN2, YARS1, YARS2, YBX1, YBX3, YES1, YWHAB, YWHAE, YWHAG, YWHAH, YWHAQ, YWHAZ, ZC3HAV1, ZDHHC2, ZFPL1, ZNF185, ZNF326, ZNF428, ZPR1, ZW10, ZYX
